Gene lists read by software from the paper's tables and supplementary files (Rummagene). Names were converted to human gene symbols, whatever the organism studied; row order is not kept.

Genes (7): VIM IL6 HTR2A TGFB1 LOX COL1A1 TBP
Column: 41598_2023_49240_MOESM1_ESM.pdf-0-Gene

Paper: PMC10792007
